Gene lists read by software from the paper's tables and supplementary files (Rummagene). Names were converted to human gene symbols, whatever the organism studied; row order is not kept.

Genes (31): PDE2A, FBP1, SH3GL1, MAMDC2, FAT1, HEY2, INHBA, SLC45A4, EEF1A2, GNA14, PDE3A, KLRG1, ZNF462, NRP2, ITGA4, TMEM163, SFRP1, ASAP3, RASGRF2, CUBN, PLXNA4, SLCO3A1, CXADR, ANTXR1, MYRIP, SLIT2, GJA5, TNFSF15, SHISA3, HSPB8, PALD1
Column: ijms-23-11873.nxml--Gene
Caption: markers, and nearly 10% of them showed a correlation with gene expression (Figure 6D, **Table 2**)  Infinium probes with high DNA methylation/transcript level correlation among arterial-venous markersANTXR1ASAP3CUBNCXADREEF1A2FAT1FBP1GJA5GNA14HEY2HSPB8INHBAITGA4KLRG1MAMDC2MYRIPNRP2PALD1PDE2APDE3APLXNA4RASGRF2SFRP1SH3GL1SHISA3SLC45A4SLCO3A1SLIT2TMEM163TNFSF15ZNF462

Paper: PMC9569907
